Gene lists read by software from the paper's tables and supplementary files (Rummagene). Names were converted to human gene symbols, whatever the organism studied; row order is not kept.

Genes (24): CCKAR DRD1 DRD5 FFAR4 GALR2 GALR3 GPBAR1 GPR161 GPR19 GPR83 GPR88 HTR6 KISS1R MC4R MCHR1 NMUR1 NPFFR1 NPY2R NPY5R P2RY1 PRLHR QRFPR SMO SSTR3
Column: elife-55954-supp3.xlsx-Sheet1-NAME
Caption: 20 of the 26 GPCRs known to localize to cilia. Sequences are listed in **Supplementary file 3**  Sequences of helix 8 from known ciliary GPCRs

Paper: PMC7311171
